Paper: PMC3669416 (part 7 of 10)
Source: Rummagene, which extracts columns of genes from supplementary tables. Genes are given as human symbols even where the study used another organism, and not in the table's order.

Column: pone.0064838.s001.xls-mHTT-UBC
Genes (402): AATF, AKT1, ANAPC5, ANAPC7, ANXA7, APC, APEX1, AR, ARHGAP29, ARHGDIA, ARID4A, ARR3, ATF4, ATG3, ATM, ATR, ATRX, ATXN7, AURKA, AXIN1, BACH1, BAG5, BARD1, BAZ1A, BAZ1B, BCL2L1, BCL3, BCR, BLM, BRCA1, BRF1, BTRC, C1QBP, CACNA1C, CALM1, CAMK2A, CASP4, CASP8, CASP9, CBL, CCND3, CCNE1, CCNH, CDC6, CDH1, CDK1, CDK2, CDK5, CDK8, CDK9, CDKN2A, CEBPZ, CHAF1A, CHD3, CHD4, CHD8, CHEK1, CHUK, CITED2, CLU, CPSF1, CPSF2, CPSF3, CREB1, CREBBP, CSNK1A1, CSNK2A2, CTBP1, CTCF, CTDP1, CTNNB1, CUL1, CYFIP2, DDB2, DDX21, DDX5, DEK, DGCR8, DHX58, DHX9, DNAJC13, DNMT1, DOT1L, DRAP1, DVL1, DYNC1H1, DZIP3, E2F1, E2F4, EEF1A1, EEF1G, EGFR, EHMT2, EIF2AK2, EIF3B, EIF3C, EIF3E, ELF1, EMD, EP300, ERCC2, ESR1, ESR2, ESRRA, ESRRB, ETS2, EXOSC5, EZH2, EZR, FADD, FAS, FBXW7, FEZ1, FKBP8, FOXM1, FOXO3, FUS, GADD45A, GADD45G, GAPDH, GIT1, GPR37, GSK3B, GTF2A1, GTF2A1L, GTF2F1, GTF3C3, H2AX, H3-4, H3C1, H4C1, H4C16, HABP4, HDAC1, HDAC2, HDAC3, HDAC4, HDAC7, HDAC9, HDGF, HGS, HIF1A, HLA-DRB1, HMGA1, HMMR, HMOX2, HNF4G, HNRNPC, HNRNPK, HOXD9, HSPA4, HSPA8, HSPB1, ID2, IFNAR2, IGF1R, IKZF2, ING2, ING4, IRF7, IRS1, ITCH, ITGB3BP, JUN, KARS1, KAT2A, KAT2B, KAT5, KAT7, KAT8, KIAA0408, KLF4, KMT2A, KPNA2, LAMTOR5, LIG3, LRIF1, LRPPRC, MAP1LC3B, MAPK1, MAPK10, MAPK9, MAPKAP1, MAVS, MBD3L1, MDM2, MDM4, MECOM, MECP2, MED1, MED25, MEN1, MIER1, MORF4L1, MORF4L2, MPHOSPH6, MRE11, MSH2, MSH6, MSN, MTA1, MTOR, MYB, MYC, MYCN, MYH9, MYL9, MYOD1, NAP1L5, NBR1, NCOA2, NCOA3, NCOR1, NCOR2, NDRG1, NDUFB9, NEDD8, NEUROD1, NFKB1, NFKB2, NLRP1, NOC2L, NOL3, NONO, NR0B2, NR3C1, NR4A1, NUCLEOLIN, OTUB1, PACSIN2, PAFAH1B2, PARK7, PAX3, PCDHA4, PCK1, PECAM1, PHF1, PIAS1, PIAS2, PIAS4, PIN1, PKM, PLAT, POLR2A, POLR2B, POT1, POU2F1, PPARG, PPOX, PPP1CA, PPP1CC, PPP1R13L, PPP4C, PRKAA1, PRKCA, PRKCZ, PRKDC, PRMT1, PRPF40A, PSEN1, PSMC3, PSMC5, PSMD11, PSMD12, PSMD4, PTGES3, PTK2, PTOV1, PTTG1, RAD23B, RAD51, RAF1, RARA, RB1, RBBP4, RBBP7, RCC1, RELA, RELB, RFWD3, RHOA, RLIM, RNF185, RPL23A, RPLP1, RPS6KA3, RPS6KA5, RPS6KB1, RPTOR, RUNX1, RUNX2, RUVBL1, RUVBL2, RXRA, SAP130, SENP3, SERPINH1, SETD7, SF3B1, SFN, SH3GL2, SH3GL3, SIN3A, SIN3B, SIRT1, SIRT3, SKI, SKP2, SLC6A3, SMAD1, SMAD2, SMAD3, SMAD4, SMAD7, SMARCA2, SMARCA4, SMARCAD1, SMARCB1, SMARCE1, SMC1A, SMN1, SMURF1, SND1, SNIP1, SNW1, SP1, SPI1, SPTBN1, SQSTM1, SRC, SRRM1, SS18L1, SSB, STAT1, STAT3, STIP1, STUB1, SUMO1, SUMO2, SUMO3, SUPT3H, SUZ12, SYN1, SYVN1, TAF10, TAF1A, TAF1C, TAF6, TAF6L, TAF7, TAF8, TAF9, TAL1, TBL1X, TBP, TBPL1, TCEA1, TCF3, TCF4, TERF2, TFF1, THRA, THRB, TK1, TLE1, TLE5, TNFAIP3, TNFRSF10B, TNNT1, TP53, TRAF1, TRAF6, TRIM24, TRIM27, TRIM28, TRIM32, TSC22D3, TUBA1A, UBC, UBE2E2, UBE2I, UBE2L6, UCHL5, UFD1, UNC119, USO1, USP2, USP20, USP7, UTP14A, VDR, VHL, VIM, WBP4, WDR33, WRN, XIAP, XRCC5, YWHAE, YWHAQ, YY1, ZFP36

Column: pone.0064838.s001.xls-mHTT-NFKB1
Genes (380): ABL1, ACACA, ADD1, AGO2, AIRE, AKAP8L, AKT1, ANKRD24, ANXA1, APC, AR, ARHGAP17, ARHGDIA, ARID4A, ARIH2, ARNT, ARRB1, ASF1A, ATF3, ATF6, ATF7IP, ATG5, ATM, ATP5MF, ATRX, ATXN7, BABAM2, BAG2, BAK1, BARD1, BCL2, BCOR, BCR, BID, BIN1, BIRC2, BRCA1, BTG1, CALCOCO1, CALM1, CARS1, CASP1, CASP10, CASP3, CASP4, CASP6, CASP7, CBLC, CBX5, CCAR1, CCNA1, CCNB1, CCNE1, CD4, CDC14A, CDC20, CDC5L, CDH1, CDK1, CDK2, CDK8, CDK9, CDKN1A, CDKN2A, CEBPB, CEBPD, CEBPZ, CENPU, CHAF1A, CHD4, CHUK, COPS5, CPSF6, CRADD, CREB1, CREBBP, CSNK2A1, CTBP1, CTCF, CTNNB1, CUX1, DDX21, DEPTOR, DGCR8, DHX9, DNM2, DR1, DVL2, E2F1, EEF1A1, EEF1G, EFEMP2, EGFR, EGR1, EHMT1, EHMT2, EIF2AK2, EIF3C, EIF3F, EP300, ESR1, ESR2, ESRRG, EZH2, FAF1, FAS, FBXW7, FN1, FOS, FOXM1, FOXO3, FUS, GAPDH, GATA6, GCM1, GIT1, GOPC, GRB2, GRB7, GRIP1, GSK3B, GTF2A1, GTF2A2, GTF2E2, GTF2F1, GTF3C4, GTF3C5, H2AC20, H3-3A, H3C1, H4C1, HCFC1, HDAC1, HDAC2, HDAC3, HDAC4, HDAC5, HDAC9, HERC2, HGS, HIPK2, HLA-DRB3, HMGA2, HMGB1, HNF4A, HNRNPK, HSP90AA1, HSPA4, HSPD1, IKBKB, IKBKG, IKZF1, IKZF3, ILF3, ING2, INSIG2, IRF8, ITCH, JUN, JUNB, KAT2A, KAT2B, KAT5, KAT8, KDM1A, KDM5A, KHDRBS1, KIAA0408, KLF1, KLF6, KLF9, KMT5A, LIG4, LRIF1, LYL1, MAFK, MAGED1, MAPK1, MAPK10, MAPK3, MAPT, MATR3, MBD4, MDC1, MDM2, MDM4, MED1, MEF2C, MNAT1, MORF4L1, MORF4L2, MSH2, MSN, MTA2, MTOR, MYB, MYC, MYH9, MYLK, MYO7A, MYOD1, MYOG, NAGK, NAT10, NBN, NCOA1, NCOA2, NCOA3, NCOR1, NCOR2, NEDD8, NFE2L2, NFKB1, NFKBIA, NFKBIE, NFYA, NGFR, NKRF, NKX3-1, NLRC4, NOC2L, NOD1, NPM1, NR0B2, NR1H2, NR3C1, NR4A1, NUB1, NUCLEOLIN, ORC2, PADI4, PARP1, PAX6, PCNA, PELP1, PGR, PHB1, PIAS3, PIAS4, PIK3C3, PLK3, PML, POLR1G, POLR2A, POU2F1, POU5F1, PPA1, PPARG, PPARGC1A, PPME1, PPP1CC, PQBP1, PRKAA2, PRKCD, PRKDC, PRKRA, PRMT1, PRPF40A, PSMA1, PSMC2, PSMC5, PSMD2, PSME3, PTK2, RAB4A, RAC1, RAD23A, RAF1, RALBP1, RALGDS, RB1, RBBP4, RBBP7, RBPJ, RCC1, RELA, RFC1, RHEB, RHOA, RICTOR, RNF146, RNF185, RPA1, RPA2, RPL23, RPLP1, RPS3, RPS6KB1, RPS8, RPTOR, RUNX1, RUVBL2, SAP130, SAP25, SATB1, SEH1L, SERPINB9, SETD1A, SETDB1, SF3B1, SFN, SIRT1, SMAD2, SMAD3, SMAD7, SMARCA2, SMARCAD1, SMARCB1, SMARCC1, SMARCC2, SMN1, SNCA, SNRPN, SP1, SP3, SPI1, SQSTM1, SRC, SREBF1, SRF, SRRM1, SRRM2, SSB, STAT3, STK11, STUB1, SUB1, SUMO1, SUMO2, SUMO3, TADA1, TAF10, TAF12, TAF15, TAF1A, TAF1B, TAF5L, TAF6, TAF9, TBC1D7, TBP, TBX21, TERF1, THRA, TLE1, TNFAIP3, TNFRSF10B, TNFRSF1A, TOP1, TOP2A, TP53, TP53BP1, TRADD, TRAF2, TRAF6, TRIM28, TRIM32, TRRAP, TUBA1A, UBC, UBE2I, UBE3A, UBQLN1, USP39, VDR, VHL, VIM, VRK1, WASL, WDR48, WDR5, XIAP, XRCC5, YBX1, YWHAQ, YWHAZ, YY1, ZEB1, ZMIZ2, ZNF24

Column: pone.0064838.s001.xls-mHTT-HOXB3
Genes (372): AATF, ACTC1, AGT, AHR, AKAP5, AKT1, ANXA1, ANXA7, APP, AR, ARHGDIA, ARNT2, ASF1A, ASPM, ATF2, ATG7, ATR, AURKA, AURKB, BAK1, BANF1, BARD1, BCL3, BIRC2, BMAL1, BRCA1, BRD4, BTRC, CALM1, CASP3, CASP8, CBL, CBLC, CBX5, CCDC14, CCNA1, CCNA2, CCND1, CCNH, CD4, CDC27, CDC37, CDC42, CDC6, CDC73, CDH1, CDK1, CDK4, CDK7, CDK8, CDK9, CDKN1A, CDKN2A, CFAP263, CHAF1A, CHD3, CLIP1, CLU, CREB1, CREBBP, CRMP1, CSNK2A1, CTNNB1, CUL9, CUX1, DDX17, DDX49, DDX5, DGCR8, DHX9, DNAJA1, DNMT1, DPPA4, DST, E2F1, EBNA1BP2, EEF1A1, EGR1, EHMT2, EIF2AK2, EIF3B, EIF3E, EIF3F, ELF3, EP300, ESR1, ETHE1, ETS1, EZH2, EZR, FADD, FAS, FASLG, FBXW7, FOSL1, FOXO1, FOXO4, GADD45A, GAPDH, GATA1, GATA4, GRIP1, GSK3B, GSTM4, GSTP1, GTF2A1, GTF2A2, GTF2B, GTF2E1, GTF2F1, GTF2H1, GTF2I, H1-2, H2AC20, H2AX, H3-4, H3C1, H4C1, HAP1, HCFC1, HDAC1, HDAC2, HDAC4, HDAC5, HDGF, HERC2, HGS, HLA-DRB4, HMGA1, HMGB1, HMOX2, HNF4A, HSP90AA1, HSPA4, HSPA9, HUWE1, IKBKG, IKZF2, IKZF3, IKZF4, IMMT, ING1, IRF1, ITCH, ITGB3BP, KAT5, KDM1A, KPNA4, LIMK1, LRIF1, LRPPRC, MAD2L1BP, MAF, MAFK, MAGEA11, MAGED1, MAP3K14, MAPK1, MAPK3, MAPK8, MATR3, MBD2, MBD3L1, MDC1, MDM2, MDM4, MECOM, MECP2, MED1, MED17, MEIS2, MEN1, MGMT, MICALL1, MLLT3, MNAT1, MORF4L2, MSH2, MSX2, MTOR, MYC, MYH9, NBN, NCOA1, NCOA2, NCOA3, NCOA6, NCOR1, NFE2L2, NFKB1, NFKBIA, NFKBIE, NFYA, NLK, NOL3, NONO, NOTCH1, NPM1, NR2E3, NR3C1, NTRK1, NUCLEOLIN, NUDT21, OGT, ORC4, PABPC4, PACSIN1, PAEP, PARP1, PCNA, PDLIM7, PEA15, PFDN1, PGR, PIAS4, PIN1, PKM, PLCG1, POLR2A, POT1, POU2F1, PPARG, PPP1CA, PPP2R2A, PPP4C, PRKCA, PRKCD, PRKCI, PRMT1, PRMT5, PRPF40A, PSMA3, PSMC2, PSMD10, PSMD11, PSMD12, RAD51, RAF1, RAG1, RAI1, RAN, RARA, RBBP4, RBBP5, RBM39, RBPJ, RELA, RGS2, RGS20, RHOA, RICTOR, RIPK1, RPS14, RPS6, RPS6KA5, RPS6KB1, RRM2B, RRN3, RUVBL1, RYBP, RYK, S100B, SAP130, SAT1, SDHC, SERPINI2, SET, SETDB1, SFN, SH3GL1, SIN3A, SIRT1, SKP2, SLX1B, SMAD1, SMAD2, SMAD3, SMARCA2, SMARCA4, SMARCA5, SMARCAD1, SMARCB1, SMARCC1, SMC1A, SMC3, SMN1, SNCAIP, SNIP1, SNW1, SOX2, SP1, SPTBN1, SRC, SRRM1, SRRM2, STAG1, STAT1, STAT3, STAT6, STK11, STX5, STX8, SUDS3, SUMO1, SUMO2, SUMO3, SUMO4, SUPT7L, SUV39H1, SYK, SYVN1, TADA2A, TAF1, TAF10, TAF13, TAF1A, TAF1C, TAF1D, TAF4, TAF5, TAF6, TAF6L, TAF7, TBL1X, TBP, TBPL1, TCEA1, TERT, TFAP2A, TGIF1, THRA, THRB, TLE1, TNNT1, TOP2B, TP53, TP53BP2, TRAF1, TRAF2, TRAF6, TRIM27, TRIM28, TRRAP, TUBA1A, TUBG1, UBC, UBE2I, UBE2L3, UBE3A, UBQLN1, UNC119, USP22, USP7, VDR, VHL, VIM, WASL, WDR5, WT1, XPC, XRCC5, XRCC6, YWHAE, YWHAQ, YWHAZ, YY1, ZBTB2, ZBTB9, ZCCHC10, ZMIZ2, ZMYM2, ZMYND11

Column: pone.0064838.s001.xls-mHTT-PLG
Genes (344): ABCA1, AKT1, ANXA1, ANXA7, APP, AR, ARHGEF6, ATF6, ATM, ATR, ATXN3, ATXN7, BAG1, BARD1, BCL11A, BCL2, BCL3, BCL6, BICRAL, BID, BIRC5, BMAL1, BRCA1, BTRC, CALM1, CASP10, CASP3, CASP8, CASP9, CBL, CCDC106, CCL18, CCNA1, CCNA2, CCNB1, CCNC, CD4, CDC16, CDC20, CDC37, CDC42, CDK1, CDK2, CDK9, CDKN1A, CDKN2A, CEBPD, CHD3, CHUK, CPSF1, CREBBP, CREM, CRMP1, CSNK2A1, CSNK2B, CTBP1, CTCF, CTNNB1, CUL1, DCTN1, DDB2, DDX17, DEAF1, DEK, DHX9, DNM1, DNMT3B, DPPA4, DRAP1, E2F1, EEF1A1, EEF1G, EEF2, EFCAB6, EGFR, EIF3C, EIF3E, EIF3F, ELL, EP300, ESR1, ESR2, ETS1, EWSR1, EZH2, FADD, FAS, FEZ1, FMNL1, FOS, FOXO1, FOXO3, GABPA, GAS7, GATA1, GATA3, GOT2, GP6, GPS2, GSK3B, GTF2A1, GTF2A2, GTF2F1, GTF2I, H2AX, H3C1, H4C1, H4C16, HAP1, HCFC1, HDAC1, HDAC2, HDAC3, HDAC4, HDAC5, HDAC7, HDGF, HIF1A, HIPK3, HLA-DRB5, HMGA2, HMGB1, HMGB2, HNRNPC, HOXB6, HSP90AA1, HSPA1L, HSPA4, HSPA8, HSPB1, IFRD1, IGF1R, IGF2BP1, IKBKG, IMMT, IRF5, ITCH, JUN, JUNB, KAT8, KHDRBS1, KLF5, KMT2A, KPNA6, LBR, LMO4, LRIF1, LRPPRC, MAGED1, MAP3K8, MAPK1, MAPK3, MAPK8, MATR3, MDC1, MDM2, MECP2, MED1, MED21, MEF2D, MGMT, MRE11, MSH2, MSH6, MSN, MT-ATP8, MTA2, MYB, MYBL1, MYBL2, MYC, MYCBP2, MYOD1, NCOA1, NCOA3, NCOA6, NCOR1, NEDD8, NEUROG1, NFATC2, NFE2L2, NFKB1, NFKB2, NFKBIA, NLK, NOL3, NPM1, NR3C1, NUCLEOLIN, NUMB, NUP98, OTUB1, PA2G4, PACSIN2, PACSIN3, PAFAH1B3, PARP1, PBX1, PCM1, PDCD2, PDGFRB, PEA15, PIAS2, PIAS4, PMVK, POLR2A, POLR3F, POU1F1, PPARG, PPP1CC, PRDX1, PRKAA2, PRKCA, PRKCD, PRKCZ, PRKDC, PRKN, PSMC2, PSMC5, PSME3, PTGES3, PTOV1, PURA, RAC1, RAD51, RAF1, RB1, RBBP4, RBBP5, RBBP7, RELA, RELB, RNF185, RNF4, RPA2, RPL22, RPL26, RPLP1, RPS6KA3, RPTOR, RUNX1, RUNX2, RUVBL1, RUVBL2, RXRA, SAP130, SENP3, SERPINH1, SETDB1, SF1, SF3B1, SFN, SFPQ, SIN3A, SIN3B, SIRT1, SIRT2, SIRT6, SLC11A2, SMAD1, SMAD2, SMAD7, SMARCA2, SMARCA4, SMARCAD1, SMARCB1, SMARCC2, SMC1A, SMURF1, SNRPB2, SNTA1, SP1, SRCAP, SREBF1, SRRM2, STAG1, STAT3, STUB1, SULT1E1, SUMO1, SUMO2, SUMO3, SUPT3H, SUV39H1, TADA2A, TAF1, TAF10, TAF12, TAF13, TAF1B, TAF1C, TAF3, TAF4, TAF5L, TAF6, TAF8, TAF9, TBP, TBPL2, TCEA1, TCF4, TELO2, TERF1, TERF2, TFAP2A, TK1, TNFRSF10B, TNFRSF1A, TOLLIP, TOP1, TOP2A, TP53, TRAF2, TRAF6, TRIM28, TRIM32, TRIP13, TSC22D3, UBC, UBE2I, UBR5, UCHL1, UFD1, UGDH, UNC119, USP2, UVRAG, VAV1, VDR, VHL, VIM, WAS, XIAP, XRCC1, XRCC4, XRCC6, YWHAE, YWHAQ, YWHAZ, YY1, ZBTB2, ZHX1, ZNF346, ZNF76

Column: pone.0064838.s001.xls-mHTT-NR3C1
Genes (348): AGBL2, AIRE, AKT1, ANAPC5, ANXA7, APC, AR, ARHGDIA, ARID4A, ARIH2, ARL3, ARNT, ARRB1, ATR, ATXN3, AXIN1, BAIAP2L1, BAK1, BAZ1B, BCL11A, BCL11B, BCL6, BCOR, BHLHE41, BRCA1, BRCA2, BRCC3, BTRC, CALM1, CAMK2G, CAMKK2, CARM1, CASP3, CASP6, CASP8, CBFA2T2, CBL, CCDC106, CCL18, CCNA2, CCNB1, CCND1, CCNH, CD4, CD40, CDC37, CDK1, CDK2, CDK9, CDKN1A, CDKN2A, CHEK1, CHUK, COL9A2, COPS5, CRADD, CREB1, CREBBP, CSNK2A1, CSNK2A2, CSNK2B, CTBP1, CTCF, CUX1, DAXX, DCTN1, DEK, DLG4, DNAJC13, DNM2, DOT1L, DVL2, E2F1, E2F4, EEF1A1, EEF2, EGFR, EIF2AK2, EIF2S2, EIF3F, EMD, EP300, EPS15, ERCC3, ERCC6, ESR1, ESR2, EWSR1, FADD, FASLG, FKBP1A, FOS, FOSL1, FOXO4, FZD7, G3BP1, G3BP2, GADD45A, GAPDH, GRB2, GSK3B, GTF2B, GTF2E1, GTF2F1, GTF2F2, GTF2H1, GTF2H4, GTF2I, H1-2, H3-3A, H3C1, H4C1, H4C16, HAP1, HDAC1, HDAC2, HDAC3, HDAC5, HDAC7, HDAC9, HES1, HIPK2, HLA-DRA, HMGB2, HOXA10, HOXB7, HOXB9, HSP90AA1, HSPA4, HSPA8, ID2, IKBKB, IKBKG, IKZF1, IKZF4, ILF3, IMMT, IRF7, IRS1, JUN, KAT2A, KAT2B, KAT5, KAT6A, KAT7, KCNE3, KLF5, KMT2A, KPNA2, KPNA3, L3MBTL1, LDB1, LIMK1, LMO2, LRIF1, LYAR, MAF, MAFK, MAGEA11, MAGEA2, MAGED1, MAPK1, MAPK8, MBD3L1, MCM2, MECOM, MED1, MED25, MEF2D, MEN1, MGMT, MKNK1, MRE11, MSH2, MSX2, MTA2, MTOR, MYBL1, MYC, MYH9, MYOD1, NBN, NCOA1, NCOA3, NCOA6, NCOR1, NCOR2, NDRG1, NFE2, NFKB2, NFKBIA, NGFR, NOS3, NOTCH1, NPAS2, NPM1, NR1H4, NR2E3, NR3C1, NUCLEOLIN, ONECUT1, PABPC4, PACSIN2, PACSIN3, PAK1, PAPOLA, PARK7, PARP1, PAX3, PBX1, PCK1, PFDN5, PGR, PHB1, PHF1, PIAS3, PIAS4, PIDD1, PKM, PLD2, POLR2A, POLR2B, POT1, POU2F2, POU5F1, PPID, PRDM2, PRKCA, PRKDC, PRMT1, PRMT5, PSEN1, PSMC3, PSMC5, PSMD11, PSMD2, PYGO2, RAD23A, RAF1, RALGDS, RAP1B, RARA, RB1, RBBP7, RBM39, RFC1, RHOA, RIPK1, RNF185, RNF4, RNF41, RPA2, RPL23, RPS14, RPS6KA5, RRN3, RSF1, RUNX1T1, RUVBL1, RUVBL2, RXRA, SAP130, SAT1, SETDB1, SFPQ, SH3GL1, SH3GL2, SMAD3, SMARCA2, SMARCA4, SMARCA5, SMARCAD1, SMARCB1, SMARCC1, SMARCC2, SMC3, SMURF1, SNAPIN, SNCA, SNIP1, SNW1, SOX2, SP1, SQSTM1, SRC, SRCAP, SREBF1, SREBF2, SRF, SRRM1, STAT3, STUB1, SUDS3, SUMO1, SUMO2, SUMO3, SUMO4, SUPT3H, SYN1, TADA2A, TAF10, TAF12, TAF15, TAF2, TAF5, TAF6, TAF8, TAL1, TBL1X, TBP, TCF3, TERF2IP, TERT, TGIF1, THRA, THRB, TK1, TLE1, TNFRSF10B, TOP1, TOPORS, TP53, TP53BP1, TP53INP1, TRADD, TRIM28, TRRAP, TSC1, TUBG1, UBC, UBE2I, UBE3A, UBR5, UBTF, UCHL5, UHRF2, USP11, USP2, USP7, VDR, VHL, WBP4, WRN, XRCC4, XRCC5, YBX1, YWHAQ, YWHAZ

Column: pone.0064838.s001.xls-mHTT-HOXD11
Genes (331): ABCA1, ABL1, AHR, AKAP8L, AKT1, ANAPC2, APAF1, AR, ARHGDIA, ARID4B, ARIH2, ARRB1, ATF2, ATF3, ATF4, ATG14, ATM, ATR, BAG1, BANF1, BAX, BCL11B, BCL2, BCL3, BID, BLM, BMAL1, BRCA1, BRCC3, BRD4, BTBD2, BTRC, C1QBP, CABIN1, CARM1, CARS1, CASP6, CASP8, CBL, CBX8, CCNA1, CCNA2, CCND1, CCNE1, CCT5, CDC20, CDC37, CDC5L, CDK2, CDK4, CDK7, CDK8, CDKN1A, CDKN2A, CEBPB, CHD1L, CHEK2, CHUK, COPS2, COX17, CPSF3, CPSF6, CREBBP, CRMP1, CRX, CSN2, CSNK1A1, CSNK2A2, CSNK2B, CTBP1, CTCF, CTDP1, CTNNB1, DCUN1D1, DDB2, DEDD, DNMT1, DNMT3B, DPF2, DPPA4, DVL1, DZIP3, E2F1, EEF1A1, EFEMP2, EGFR, EIF2AK2, EIF3B, EMD, EP300, ESR1, ESR2, EXOSC5, FADD, FAF1, FAS, FASLG, FKBP3, FOXO1, FTSJ3, FUS, G3BP2, GAPDH, GNL3L, GRB2, GSK3B, GTF2E2, GTF2F1, GTF2H1, GZMA, H1-2, H2AC20, H2AX, H3-3A, H3-4, H3C1, H4C1, HCFC1, HDAC1, HDAC2, HDAC3, HDAC4, HDAC5, HDAC7, HDGF, HIPK2, HMOX2, HNRNPK, HSP90AA1, HSPA4, HSPA5, HSPA8, HTRA2, IKBKB, IKBKG, IKZF1, INSIG2, JUN, KANSL1, KARS1, KAT2B, KAT6A, KDM1A, KHDRBS1, KLF6, KMT2A, KPNA2, KPNA3, KPNB1, LYAR, MAGED1, MAP1LC3A, MAP3K5, MAP3K8, MAPK1, MAPK14, MAPK3, MAPK8, MCM2, MDM2, MED1, MED17, MED21, MED25, MEF2C, MEN1, MGMT, MLF1, MLLT3, MORF4L1, MSH2, MSL2, MSX2, MTA1, MYB, MYC, MYOD1, NCOA1, NCOA2, NCOA3, NCOA6, NCOR1, NCOR2, NFATC2, NFKB1, NFKB2, NFKBIA, NFYC, NKRF, NKX3-1, NOD1, NPAS4, NPRL3, NR1H3, NR4A1, NR4A2, NSD2, OPTN, ORC2, PABPC4, PACSIN1, PAFAH1B3, PARP1, PCNA, PDGFRB, PIN1, PLCG1, PML, POLR2B, POLR3C, POU2F2, PPA1, PRKCZ, PRKDC, PRMT1, PRPF40A, PSMC5, PTEN, QRICH2, RAD23B, RAI1, RAN, RARA, RASA1, RB1CC1, RBBP4, RBBP7, RCC1, RELA, RELB, RGS2, RHOA, RPA1, RPA2, RPL22, RPL26, RPLP1, RPS10, RPS25, RUNX1, RUVBL1, RUVBL2, RXRA, S100A8, SARNP, SERTAD1, SET, SETD7, SFPQ, SIN3A, SIN3B, SMAD1, SMAD2, SMAD3, SMAD4, SMARCA2, SMARCA4, SMARCAD1, SMARCB1, SMARCC2, SMARCE1, SMC1A, SNAPC4, SNCA, SOX2, SREBF1, SRF, SRRM1, STAT6, STAU1, STIP1, SUMO1, SUMO2, SUMO3, SUPT7L, SUZ12, SYK, SYNJ1, TACC2, TADA2A, TADA3, TAF10, TAF12, TAF1A, TAF1D, TAF7, TAL1, TBL1X, TBPL1, TCF3, TCF4, TERF2, TERT, TFAP2A, THAP11, THRA, TNFAIP3, TNFRSF10B, TNFRSF1A, TNNT1, TOP2A, TP53, TP53BP1, TP53BP2, TRAF6, TRIM27, TRRAP, TTI1, UBC, UBE2I, UCHL1, UHRF2, UIMC1, USF1, USP11, VDR, WAS, WBP4, WDR48, WDR5, WRN, XIAP, XPC, XRCC5, XRCC6, YBX1, YWHAE, YWHAQ, YY1, ZBTB16, ZHX1

Column: pone.0064838.s001.xls-mHTT-HOXB1
Genes (304): ABL1, AKT1, ANAPC2, ANAPC5, APBB1IP, APC, APEX1, ARHGEF6, ARRB1, ARRB2, ASAP1, ATF1, ATF2, ATF7IP, ATG7, ATM, ATRX, AXIN1, BABAM2, BCL11A, BCL2L1, BID, BIN1, BLM, BRCA1, BRCA2, BRMS1, BTBD2, BTRC, CAMKK2, CASK, CASP10, CASP8, CCNA2, CCNB1, CCNE1, CCNH, CDC37, CDC73, CDK2, CDK8, CDK9, CDKN1A, CEBPB, CEBPZ, CFLAR, CHD3, CHD8, CHEK2, CHUK, COXFA4L2, CREBBP, CRMP1, CSK, CTBP1, CTTN, DAB2IP, DDX17, DDX5, DNAJB1, DNM1, DPF2, DVL1, E2F1, E2F4, EGR1, EIF3B, EIF3C, EP300, EPAS1, EPHA3, ERCC2, ESR1, ESRRA, EWSR1, EZR, FAF1, FANCC, FEZ1, FMNL1, FOXO3, GAPDH, GATA4, GNAS, GPS2, GRB7, GSE1, GSK3B, GTF2E1, H1-2, H2AX, H3C1, H4C16, HAP1, HDAC1, HDAC2, HDAC3, HDAC4, HDAC5, HDAC7, HDAC9, HDGF, HIPK2, HMGA1, HMOX2, HSP90AA1, HSPA1A, HSPA8, IKBKB, IKBKG, IKZF1, IKZF3, ING1, INSIG2, ITCH, JUN, KANSL1, KAT5, KAT7, KDM1A, KDM5A, KDM5C, KHDRBS1, KLF6, KPNA4, KPNA6, KRAS, LMO2, LRIF1, MAGED1, MAP1LC3B, MAP3K8, MAPK10, MAPK3, MAPK8, MAVS, MBD3, MBD3L1, MBIP, MDM2, MECP2, MED1, MED17, MEN1, MLF2, MLST8, MMS19, MORF4L1, MORF4L2, MRE11, MYB, MYBL2, MYC, NCOA1, NCOA3, NCOR1, NEDD8, NFKB1, NFKB2, NFX1, NOL3, NOTCH1, NR0B2, NR3C1, NR5A1, NRBF2, NUCLEOLIN, NUDT21, OSTF1, PA2G4, PAFAH1B3, PARP1, PAX6, PCM1, PCNA, PFN2, PIAS1, PIAS2, PIN1, PML, PNRC2, POLR3F, POU2F1, PPARG, PPP1CC, PPP2R2A, PRKCA, PRKCZ, PRKDC, PRKG1, PRKN, PRMT1, PRPF40A, PSEN1, PSMC3, PSMD11, PSME3, PTTG1, RAD23B, RAD51, RAF1, RARA, RB1, RB1CC1, RBBP7, RBM39, RCC1, REL, RELA, RIC8A, RIPK1, RPL22, RPS6KA1, RRP8, RUVBL2, RXRA, S100A8, SAP18, SENP3, SEPTIN5, SETDB1, SFN, SH3KBP1, SIN3A, SIN3B, SIRT1, SKI, SLX1B, SMAD2, SMAD3, SMAD4, SMARCA2, SMARCA4, SMARCA5, SMARCB1, SMARCC1, SNCA, SNW1, SP1, SPI1, SPTBN1, SRCAP, SREBF1, SREBF2, SRRM2, SRSF4, STAT1, STAT3, STUB1, SUMO1, SUMO2, SUMO4, SUPT3H, SUV39H1, SYK, TAF1, TAF11, TAF13, TAF4, TAF6L, TBC1D7, TBP, TCEA1, TCF3, TCF4, TDG, TERF2, TERF2IP, THRA, TK1, TNFRSF1A, TOP2A, TP53, TP53BP2, TP73, TRAF2, TRERF1, TRIM32, TRIP4, TRRAP, TUBG1, UBC, UBE2I, UBE3A, UBQLN1, UCHL1, UFD1, UNC119, USP22, USP7, VAV1, VDR, VHL, WBP4, WDR48, WRN, WT1, XIAP, XRCC5, XRCC6, YWHAE, YWHAQ, YWHAZ, ZHX1

Column: pone.0064838.s001.xls-mHTT-HOXC6
Genes (274): ABL1, ADD1, AKAP8L, AKT1, ANAPC5, ANAPC7, ANXA4, AR, ARNT, ARRB1, ARRB2, ATF2, ATR, AURKA, BAG1, BAK1, BANF1, BCL11B, BID, BIRC2, BRCA1, BRCC3, BRD4, BRD8, CARM1, CASP2, CASP8, CASP8AP2, CBL, CBLC, CCNB1, CCND1, CCNE1, CDC5L, CDC6, CDC73, CDCA5, CDK1, CDK4, CDK5RAP2, CDK9, CDKN1A, CENPU, COPB2, CPSF1, CREBBP, CREG1, CRIP1, CSK, CSNK2A1, CSTF2T, CTBP1, CTNNB1, CYP4V2, DYNC1H1, EBNA1BP2, EEF1G, EID1, EIF2S2, EIF3C, EIF3F, EIF6, EMD, EP300, ESR1, ESR2, ESRRG, EZH2, FAF1, FARSA, FBXW7, FKBP4, FOS, FOXO1, GADD45A, GAPDH, GIT1, GRIP1, GTF2A2, GTF2E1, GTF2F1, GTF2H1, H2AX, H3-4, H3C1, H3C6, H4C16, HABP4, HDAC1, HDAC2, HDAC3, HDAC4, HDAC5, HDAC9, HDGF, HGS, HIF1A, HIPK2, HMGA2, HMGB1, HNRNPK, HSPA1A, HSPA8, IKBKB, IKBKG, IKZF2, IKZF3, ING2, INSIG2, IQGAP1, IRF3, IRS1, ITCH, JUN, KAT2A, KAT2B, KAT5, KAT7, KHDRBS1, KMT5A, KPNB1, KRAS, LAMA4, LIG4, LRPAP1, LRRK2, LYL1, MAP3K14, MAP3K8, MAPK14, MAPK8, MAVS, MBD2, MBD4, MDC1, MDM2, MED17, MED21, MGMT, MNAT1, MORF4L2, MSH6, MTA2, MTOR, MYBL2, MYC, MYCBP2, MYOD1, NBN, NCOA1, NCOA2, NCOA6, NCOR1, NDRG1, NKX3-2, NR3C1, NRBF2, PA2G4, PCBD1, PCNA, PEA15, PFDN1, PFDN5, PGR, PIAS1, PIAS3, PLCG1, POLR1G, POU1F1, PPARGC1A, PPME1, PPP2R5A, PRKCD, PSIP1, PTBP2, PTEN, PTK2, RAC1, RAD23A, RAD23B, RAD51, RAG1, RB1, RBBP4, RCC1, REL, RELB, RHEB, RHOA, RIPK1, RNF146, RNF185, RPA2, RRN3, RXRA, SAP18, SAP30, SET, SETD7, SETDB1, SFN, SFPQ, SH3GL1, SH3KBP1, SIN3A, SIRT1, SKIL, SKP2, SMAD1, SMAD3, SMAD4, SMARCA2, SMARCA4, SMARCB1, SMARCC2, SMARCD2, SMC1A, SMC3, SMN1, SND1, SP1, SP3, SPI1, SQSTM1, SRC, SREBF1, SREBF2, SRSF4, SRY, STAT3, STAU2, STUB1, SUMO1, SUMO2, SUMO4, SUPT7L, TAF1, TAF11, TAF6L, TBL1X, TBP, TBPL1, TCEA1, TCF12, TCF3, TCF7L2, THAP8, TK1, TOP1, TOPORS, TP53, TP53BP1, TRAF2, TRAF6, TRIM24, TRIM27, TRIM28, UBC, UBE2I, UBE3A, USP2, VHL, WASL, WT1, XPC, XRCC5, XRCC6, YWHAE, YWHAQ, YWHAZ, ZBTB16, ZBTB9, ZEB1, ZNF24

Column: pone.0064838.s001.xls-mHTT-RELA
Genes (293): AKT1, ANAPC7, APAF1, APC, APPBP2, AR, ARHGAP17, ARID4B, ATF2, ATF7IP, AURKA, BABAM2, BAZ1B, BCR, BID, BLM, BRCA2, BRD4, BRF1, BTBD2, BTG1, CABIN1, CALM1, CASP2, CASP4, CASP8, CBX5, CCND1, CDC16, CDC27, CDC42, CDCA5, CDH1, CDK4, CDKN2A, CDKN2C, CEBPB, CFLAR, CHD3, CHD4, CHEK1, CHEK2, CHUK, COP1, COPS5, CREBBP, CSNK1A1, CSTF2, CTBP1, CTNNB1, CTTN, DAXX, DEK, DHX30, DNMT1, DPH1, DST, E2F1, E2F3, EEF1G, EGFR, EHMT2, EIF3C, EIF3E, EIF3F, EMD, ESR1, ESR2, EZR, FASLG, FGFR1, FN1, FOXO3, FTH1, FUS, GAPDH, GLI3, GNAS, GRB2, GSK3B, GTF2A1, GTF2E2, GTF2F1, H1-2, H2AX, H3-3A, H3C1, H4C1, HDAC1, HDAC2, HDAC3, HDAC4, HDAC5, HDGF, HERC1, HERC2, HERPUD1, HES1, HMGA1, HMOX2, HNF1A, HNF4A, HNRNPC, HNRNPK, HOXD8, HSPA4, HSPA5, HSPA8, IKBKB, IKBKG, ING1, JUNB, KAT2B, KAT5, KDM1A, KLF1, KLF5, KMT2A, KMT2E, KPNB1, L3MBTL1, LMO2, LMO7, LRIF1, LRRK2, MAGED1, MAP1LC3B, MAPK1, MAPK14, MAPK8, MBD2, MDC1, MDM2, MEF2D, MEN1, MGMT, MORF4L1, MORF4L2, MRE11, MSH2, MSN, MTA1, MTA2, MTOR, MYC, MYCN, NBL1, NCOA2, NCOA3, NCOA6, NCOR1, NEDD8, NFKB1, NFYA, NONO, NOP2, NR1H3, NR3C1, NSD2, NUCLEOLIN, OGA, PACSIN1, PDGFRB, PEA15, PIAS2, PIAS3, PIAS4, PIK3CA, PIN1, PLAT, PML, POGZ, POLR2A, POU2F1, PPID, PPP1CA, PQBP1, PRKCI, PRKDC, PRKN, PSEN2, PSMA1, PSMC5, PSMD11, PTGS2, QTRT1, RAD1, RAD51, RB1, RB1CC1, RBBP5, RBBP7, RCHY1, REST, RFC1, RIPK1, RNF146, RPA2, RPL5, RPS6KA3, RPS6KB1, RPS7, RUNX1, RUVBL1, RUVBL2, RYBP, SAP18, SATB1, SERBP1, SERPINB9, SET, SF3B1, SIN3A, SIN3B, SIRT2, SKI, SLF2, SMAD1, SMAD3, SMAD7, SMARCA2, SMARCA4, SMARCA5, SMARCAD1, SMARCB1, SMARCC1, SMARCE1, SMN1, SOX2, SRC, SREBF1, SREBF2, SRRM1, STAT1, STAT3, STIP1, STUB1, SUMO2, SUPT7L, TADA2A, TAF1A, TAF2, TAF6, TAF6L, TBP, TERF1, TERF2IP, TK1, TMPO, TNFRSF10A, TNFRSF10B, TOP1, TOP2B, TOPORS, TP53, TP53BP1, TP53BP2, TRAF2, TRAF6, TRIM24, TRIM28, TRRAP, TSG101, TUBA1A, TXN, UBC, UBE2I, UBE2J1, UBE2L6, UBE3A, UBE4B, UCHL5, UIMC1, UNC119, USF1, USP7, VAV1, VDR, WASL, WBP4, WDR33, WT1, WWOX, XRCC5, YBX1, YWHAZ, YY1, ZBTB16, ZBTB7A, ZHX1, ZMYND11, ZNF24, ZNF691

Column: pone.0064838.s001.xls-mHTT-AR
Genes (262): ACTC1, ADD1, AIFM1, AKAP8L, AKT1, ANTKMT, ANXA7, AR, ARRB2, ATF2, ATM, ATXN7, AURKB, BARD1, BCL2L1, BCL3, BCL6, BID, BIRC2, BIRC5, BRD4, CALM1, CASP10, CASP8, CBL, CCNA1, CCND1, CDC20, CDC27, CDC37, CDK1, CDK7, CDK8, CDKN1A, CDKN2A, CFLAR, CHAF1A, CHEK1, CMTM6, COBLL1, COPS5, CREB1, CREBBP, CSK, CSN2, CTBP1, CTDP1, CTNNB1, DAXX, DCTN2, DEAF1, DGCR8, DNMT1, DST, E4F1, EEF1A1, EEF2, EHMT1, EID1, EIF2AK2, EIF2S1, EP300, EPS15, ERCC6, ESR1, EZR, FADD, FAS, FKBP3, FN1, FOS, FOXO3, FOXO4, FTH1, GABBR2, GATA1, GTF2B, GTF2F1, H2AX, H4C16, HCFC1, HDAC1, HDAC2, HDAC3, HDAC5, HDAC7, HDAC9, HEY2, HGS, HIF1A, HIPK2, HMGB1, HNF4A, HNRNPK, HSP90AA1, HSPA1A, HSPA5, HSPA8, HSPB1, ING1, INSIG2, IRF1, IRF9, JUN, KARS1, KAT2A, KAT2B, KAT7, KDM1A, KDM5A, KIAA0408, KLF10, KLF5, KMT2A, KPNA2, KPNB1, MAFK, MAPK1, MAPK14, MAPK3, MBD3, MDM2, MECOM, MECP2, MED17, MORF4L1, MSH2, MSH6, MTA2, MYC, MYOD1, NCOA3, NCOA6, NCOR2, NDRG1, NEDD8, NFYA, NLK, NONO, NOP53, NPM1, NR0B2, NR1H4, NR4A1, ORC6, OTUB1, PABPC4, PDIA3, PHF1, PIN1, PLD2, PNP, POLA1, POLR2A, POLR2B, POU5F1, PRKCI, PRKCZ, PRKDC, PRKN, PRMT3, PRPF40A, PSMD12, PSMD4, RAI1, RALBP1, RASA1, RB1, RB1CC1, RBBP4, RBBP7, REL, RELB, RPA1, RPL5, RPS15A, RPS3, RPS6KA1, RUVBL2, RXRA, RYK, SAP25, SAP30, SET, SETD7, SETDB1, SF1, SF3B1, SFN, SIN3A, SIN3B, SIRT1, SKIL, SKP2, SMAD1, SMAD2, SMAD3, SMARCA2, SMARCA4, SMARCB1, SMARCC1, SMARCC2, SMARCE1, SNURF, SP1, SPTBN1, SRC, SREBF2, SRRM1, SRRM2, STK11, STUB1, SUB1, SUMO1, SUMO2, SUMO3, SUZ12, TADA3, TAF1C, TAF4, TAF6, TAF9, TCF3, TERF2, TFCP2, THRA, TLE1, TNFRSF1A, TNIP2, TOLLIP, TOP1, TOP2A, TP53, TRABD, TRADD, TRAF6, TRIM24, TRIM32, TRIP13, TRIP4, TRMT11, TRRAP, UBC, UBE4B, UBTF, UHRF2, USF1, USP11, UTP3, VDR, VIM, WDR48, WDR5, XIAP, YWHAE, YWHAZ, YY1, ZCCHC10, ZMYM2, ZNF24, ZNF639, ZWINT

Column: pone.0064838.s001.xls-mHTT-MECP2
Genes (252): AFG3L2, AKT1, APBB1IP, AR, ATF1, ATF6B, ATM, ATR, AXIN1, BACH1, BAG1, BAG5, BANF1, BARD1, BAZ1B, BCL2, BRCA1, BRD4, BRF2, CASP3, CASP8, CASP8AP2, CCDC14, CCNA2, CCND3, CCNG1, CCNH, CCT5, CD4, CDC37, CDC42, CDC5L, CDC6, CDK8, CDK9, CDKN1A, CHD8, CHEK2, CHUK, CITED1, CLOCK, CREBBP, CRX, CSK, CTCF, DDX17, DDX5, DEAF1, DHX9, DNAJB6, DPPA4, EEF1A1, EGFL6, EGFR, EHMT2, EIF3F, EP300, ERCC6, ESR1, ESR2, ESRRA, ETV6, EZH2, FARSA, FASLG, FOXO1, FTH1, GADD45A, GATA3, GSK3B, GTF2E1, GTF2F1, GTF2F2, H2AC21, H2AX, H3-4, H3C1, HABP4, HBZ, HCFC1, HDAC1, HDAC2, HDAC5, HDAC9, HERPUD1, HES1, HGS, HIC1, HIPK2, HIPK3, HK2, HMGB2, HNF4A, HNRNPK, HSF1, HSPA1A, HSPA1L, HUWE1, IKBKB, IKZF2, ING1, IRF5, JUN, KAT2A, KAT2B, KAT5, KCNN3, KLF4, KPNB1, LIG4, MAP1LC3B, MAPK10, MAPK8, MAPKAP1, MDM2, MDM4, MECP2, MED17, MED21, MEF2C, MEN1, MLLT3, MRPS9, MTA1, MXD1, MYB, MYOD1, N4BP2, NDN, NFATC2, NFKB1, NFKBIA, NFYC, NOP2, NPAT, NR2E3, NR3C1, NUP98, ORC3, PAEP, PARK7, PARP1, PAX3, PCNA, PGR, PIAS4, PICK1, PKM, PLD2, PML, POU5F1, PPARG, PRKCZ, PRKDC, PRLR, PRMT1, PRMT5, PRPF40A, PRR5, PSMD10, PSMD11, PSMD12, PSMD2, PSMD4, PTK2, QTRT1, RAD51, RAF1, RAP1A, RASA1, RCC1, REL, RELA, RICTOR, RIPK1, RPL5, RPS15A, RPS3, RPS7, RUNX1, RXRA, RYBP, RYK, SAP130, SAP25, SAT1, SATB1, SERPINB9, SETDB1, SF3B1, SH3KBP1, SIN3A, SIRT1, SIRT3, SKIL, SMAD4, SMARCA2, SMARCA4, SMARCC1, SMARCC2, SMN1, SMURF1, SNW1, SOX2, SP1, SPI1, SRC, SRRM2, SRSF4, SRSF5, STUB1, SUMO1, SUMO2, SUZ12, SYK, TADA1, TADA3, TAF5, TAF6, TAL1, TBK1, TBP, TBPL2, TCF3, TGS1, TK1, TLE5, TNFAIP3, TNFRSF1A, TNIP3, TOLLIP, TOP2A, TOP2B, TP53, TRAF2, TRAF6, TRERF1, TSC22D3, UBC, UBE2I, UCHL1, UCHL5, VBP1, VHL, VIM, WAS, WASL, WDR5, WRN, XRCC5, XRCC6, ZMYM2

Column: pone.0064838.s001.xls-mHTT-NCAN
Genes (248): AIFM1, ANXA7, APP, APTX, ARHGDIA, ATF2, ATM, ATP5MF, ATR, ATRX, ATXN3, ATXN7, BABAM2, BAG2, BAX, BCL6, BCR, BIRC2, BIRC5, BLM, BRCA1, BRF1, BTRC, CARS1, CASP3, CASP8, CBX5, CCNA1, CCNA2, CCNB1, CCND1, CDC42, CDC5L, CDC73, CDK1, CDK7, CDK8, CDK9, CFLAR, CHAF1A, CHD3, CHEK1, COIL, CREB1, CREBBP, CREM, CSNK2A1, CTNNB1, DACH1, DAXX, DDAH1, DDX17, DDX5, DGCR8, DNM2, DNMT1, DYNC1H1, E2F1, E2F3, EEF1A1, EEF2, EHMT1, EIF2AK2, EIF3B, EIF6, EMD, EP300, ESR1, ESRRB, EWSR1, FAF1, FKBP4, FOXO1, GADD45G, GATA1, GLI3, GOPC, GPS2, GSTM4, GTF2B, GTF2E2, GTF2H4, GTF3C2, H2AC20, H2AX, H3-3A, H3C1, H3C6, H4C1, H4C16, HDAC1, HDAC2, HDAC3, HDAC5, HERPUD1, HIC1, HMGB1, HSPA4, HUWE1, IGF1R, IKBKB, IKBKG, ILF3, ING1, ING2, JUN, KAT5, KMT2A, KPNB1, LAMTOR5, MAGEA11, MAML1, MAP3K14, MCM2, MDC1, MDM4, MMS19, MORF4L1, MPHOSPH6, MTA1, MTA2, MTOR, MYB, MYBL2, MYC, MYO7A, MYOD1, NAT10, NBN, NCOA1, NCOA2, NFATC2, NFYA, NFYB, NLK, NPAS2, NR3C1, NR4A1, OTUB1, P4HB, PACSIN1, PARP1, PAX3, PGR, PHF12, PIAS1, PIAS4, PLCG1, PML, PNP, POLR2A, POU2F1, PPARGC1A, PPP1CC, PRKDC, PRKN, PRMT5, PSMA3, RAC1, RAD51, RAN, RARA, RASA1, RB1, RCC1, RHEB, RPA1, RPS6, RUNX1, RUVBL2, RXRA, S100A4, SAT1, SATB1, SCLT1, SETD1A, SETDB1, SIRT2, SIRT6, SKP2, SMAD1, SMAD2, SMAD3, SMAD4, SMAD7, SMARCA4, SMARCC1, SMARCC2, SMARCD2, SMARCE1, SMC1A, SMC3, SMN1, SNW1, SP1, SPI1, SQSTM1, SRC, SREBF2, SRF, SRSF10, SRSF4, STK11, STUB1, SULT1E1, SUMO1, SUMO2, SUV39H1, TADA2A, TADA3, TAF10, TAF1A, TAF4, TAF6, TBK1, TBPL1, TCF4, TDG, TERF1, TERF2, TFDP1, TK1, TLE1, TNFRSF1A, TP53, TPM4, TRADD, TRAF1, TRIM28, TSC1, TTLL5, UBC, UBE2J1, UBE3A, UBR5, UCHL1, UHRF2, USF2, USP7, VDR, WDR48, XRCC5, YWHAQ, YY1, ZBTB16, ZBTB7B, ZDHHC17, ZMIZ2

Column: pone.0064838.s001.xls-mHTT-TP73
Genes (217): ABL1, AHR, ANXA1, AR, ARID2, ASF1A, ATF2, ATF6, ATM, ATXN7, BAG5, BCL6B, BCOR, BIRC2, BRCA1, BRCA2, BRD4, CASK, CASP2, CASP3, CCAR1, CCNB1, CCND1, CDC37, CDC42, CDC5L, CDK1, CDK2, CDK7, CDK8, CDKN1A, CDKN2C, CHEK1, COPS5, COXFA4L2, CREB1, CREBBP, CRMP1, CSNK2A1, CSNK2A2, CSTF2, CTCFL, CTNNB1, CYFIP2, DAXX, DCTN1, DDX5, DEK, DNMT1, DVL2, DYNC1H1, E2F1, E2F4, E4F1, EDF1, EEF1A1, EHMT2, EP300, EPHA3, ESR1, ESRRG, EWSR1, FAF1, FAS, FASLG, FBP1, FBXO11, G3BP1, GNAS, GPHN, GRB2, GSK3B, GSPT1, GTF2B, GTF2E1, GTF2I, H1-2, H3-3A, HDAC1, HDAC2, HDAC4, HIC1, HMGA1, HNRNPC, HSPA5, IKBKB, IKBKG, ING2, ING4, INSIG2, JUN, KAT8, KDM1A, KMT2A, KPNA3, LDB1, MAGEA11, MAP3K8, MAPK8, MDM4, MED21, MGMT, MKX, MORF4L2, MSH6, MTA2, MYB, NBN, NCOA3, NCOA6, NCOR1, NDN, NEDD8, NFKBIA, NLRP1, NONO, NPM1, NR1H2, NR1H4, NR2E1, NR3C1, NR5A1, NUCLEOLIN, ORC2, PACSIN1, PARK7, PDPK1, PFDN1, PFN2, PIAS2, PIN1, PKM, PLD2, PML, POLR2A, PPP1CA, PRKN, PRMT1, PSIP1, PSMA3, PSMC3, PSMD4, RAF1, RB1, RBM39, RCC1, RELA, RELB, RIPK1, RPA2, RPS6, RUNX2, RUVBL1, RXRA, S100A8, SAP30, SET, SH3GL1, SIN3A, SKI, SLX1B, SMAD2, SMARCA4, SMARCA5, SMARCB1, SMN1, SNCA, SNCAIP, SNW1, SOX2, SP1, SRC, SREBF2, SRRM1, SRSF5, SS18L1, STAT3, STAU1, STUB1, SUMO1, SUMO2, SUV39H1, TADA2A, TAF10, TAF11, TAF1D, TAF4, TAF5L, TAF7, TAL1, TBK1, TBL1X, TBP, TDG, TERF1, TGS1, TNFAIP3, TNFRSF10B, TP53, TP53BP1, TP73, TRIM28, TUBA1A, UBC, UBE2A, UBE2E2, UBE2L3, UBE3A, UCHL5, UTP14A, VIM, WDR5, YWHAE, YWHAQ, YWHAZ, YY1, ZWINT
